Paper: PMC6408545
Source: Rummagene, which extracts columns of genes from supplementary tables. Genes are given as human symbols even where the study used another organism, and not in the table's order.

Column: 41598_2019_39828_MOESM2_ESM.xlsx-signature_Network-Signature
Caption: predominant role of Neurotrophin and Notch signalling, apoptosis, autophagy and inflammatory pathways (Supplementary Table **1**)  Supplementary Table 1
Genes (617): AATF ABCC1 ACACA ACTL6A ACVR1B AFF1 AFF3 AFF4 AFP AIFM1 AIP ALK ALOX15B AMBRA1 AMPH ANKRD18A ANKRD30A ANXA2 APP AR ARHGAP1 ARID3B ARID5A ARRB1 ASF1A ATAD3A ATG13 ATG4B ATM ATP1A1 ATP2A2 ATP5F1A ATR ATRIP AXL AZGP1 BABAM1 BAG2 BAG3 BARD1 BCAR1 BCL10 BCL3 BCL6 BCOR BHLHE40 BHLHE41 BIN1 BMAL1 BRCA1 BRCA2 BRD4 BRD8 BRDT C1QBP CACNA1A CAD CAMK1 CAND1 CASK CASP2 CBX1 CBX3 CBX5 CBX8 CCAR2 CCDC87 CCL3 CCL3L1 CCL5 CCNB1 CCNB1IP1 CCNH CCNK CCNT1 CCNT2 CCR5 CCT2 CCT3 CCT4 CCT5 CCT6A CCT7 CCT8 CD36 CD4 CDC25A CDC25C CDC34 CDC37 CDC42 CDC7 CDC73 CDH23 CDK12 CDK15 CDK19 CDK2 CDK2AP2 CDK4 CDK5R1 CDK7 CDK8 CDK9 CELSR2 CENPF CHAF1A CHAF1B CHD1 CHD8 CHD9 CHEK2 CHIC2 CHMP2A CILK1 CKAP5 CLK2 CLOCK CLSPN CLTA CLTC CNOT9 CNTFR COASY COPS2 COPS5 COPS6 CPSF1 CPSF2 CPSF3 CREBBP CSK CSN1S1 CSNK1D CSNK2A1 CSNK2B CST9L CSTF2 CSTF2T CSTF3 CTBP2 CTCF CTDP1 CTNNB1 CTSD CTSL CTTN CUL1 CUL2 CUL3 CUL4A CUL5 CXCR4 DAPK3 DAXX DCD DDX5 DHX30 DNA2 DNAJA1 DNAJA2 DNTTIP2 DOT1L DTYMK DUSP26 EAF1 EDF1 EEA1 EEF1A2 EGFR EGR2 EIF2B1 EIF2B2 EIF2B3 EIF2B4 EIF2B5 ELAVL1 ELL ELL2 EP300 ERBB2 ESR1 ESR2 ETV5 EWSR1 EXOSC5 FABP4 FBL FBLN5 FBXO25 FBXW7 FGFR1 FGFR2 FGFR4 FIP1L1 FKBP5 FN1 FOXM1 FUS FYN G3BP1 GABARAP GABARAPL1 GABARAPL2 GADD45A GADD45G GATA6 GFAP GINS2 GK GLIS2 GPT2 GRB2 GRIP1 GRN GSK3B GSS GTF2B GTF2E1 GTF2F1 GTF2H4 GTF3C3 H1-5 H2AZ1 H3-3A H3-4 H3C6 H4C16 H4C6 HCK HDAC1 HDAC3 HDAC4 HDAC6 HDAC7 HDAC8 HDGF HECW1 HEXIM1 HEXIM2 HIRA HLTF HMOX1 HNF4A HNRNPA0 HNRNPA1 HNRNPA2B1 HNRNPD HNRNPH1 HNRNPH3 HNRNPK HNRNPR HNRNPU HRNR HSF4 HSH2D HSP90AA1 HSP90AB1 HSPA1A HSPA1B HSPA2 HSPA5 HSPA6 HSPA8 HSPA9 HSPD1 HTT IGF2BP1 IGF2BP2 IGFBP3 IL24 IL6ST IL7R ILF2 IMMT IRS4 ITGA4 ITGB3BP JAK2 JAZF1 KAT2B KAT5 KAT8 KCNA5 KIF1A KIT KMT2A KNOP1 KPNA2 KRT20 KRTAP4-12 LANCL2 LARP7 LATS2 LGALS3BP LMNA LTK LYN MAGI3 MAP1LC3A MAP1LC3B MAP1LC3C MAPK1 MAPK3 MATK MATR3 MBP MCCC1 MCCC2 MCF2 MDC1 MDFIC MDM2 MDM4 MECP2 MED1 MED10 MED11 MED12 MED13 MED14 MED16 MED17 MED18 MED19 MED21 MED22 MED24 MED25 MED26 MED28 MED29 MED30 MED4 MED6 MED8 MED9 MEPCE MERTK MLLT1 MLLT10 MLLT3 MLLT6 MLST8 MMS19 MRPS27 MSH2 MT1F MTOR MUS81 MYBL2 MYC MYOD1 NCK1 NCOA1 NCOA2 NCOA3 NCOA4 NCOA6 NCOR1 NCOR2 NEDD4 NEDD4L NEFH NF2 NFKB1 NFKBIB NHERF1 NOP58 NPAS2 NPHP1 NPM1 NR0B2 NR1H2 NR1H3 NR1H4 NR1I2 NR1I3 NR2E3 NR2F6 NR3C2 NR4A1 NR4A2 NRBF2 NRIP1 NTRK1 NUDT21 NUF2 NUFIP1 OXSR1 P4HA1 PAF1 PAK2 PAPOLA PAXIP1 PC PCBD2 PCBP2 PCCA PCCB PDGFRB PER3 PGC PHYHD1 PIK3R2 PLK1 PLK3 PML PMS1 PNMT POLR2A POLR2L POT1 POU2F1 POU2F2 PPARA PPARD PPARG PPARGC1A PPP1CA PPP2CA PPP2R1A PPP2R2B PPP2R5A PPP2R5B PPP2R5C PPP2R5D PPP2R5E PRKAA1 PRKAA2 PRKAB2 PRKAG1 PRKD2 PRKDC PRMT6 PRRC2A PRSS3 PSMA5 PSMC5 PSMD3 PSME3 PTK2 PXN RAD21 RAD50 RAD54L2 RARA RARB RARG RB1 RB1CC1 RBM39 RCHY1 RCN2 RECQL5 RELA REV3L RFC4 RFX5 RFXAP RMND5B RNF8 RNPC3 ROBO4 RPL22 RPL23 RPL23A RPL24 RPL35 RPL36A RPL37A RPL4 RPLP2 RPN1 RPS11 RPS13 RPS14 RPS18 RPS2 RPS23 RPS24 RPS25 RPS26 RPS27 RPS27L RPS3 RPS3A RPS4X RPS6KA6 RPS6KB1 RPTOR RRAGA RUVBL1 RUVBL2 RXRA RYK S100A8 SART3 SDCBP SEC31A SETD1B SHBG SHROOM3 SIAH1 SIAH2 SIRT1 SIRT5 SIRT7 SKIC2 SKP1 SKP2 SLC25A3 SLC25A5 SLC45A4 SMAD1 SMAD2 SMAD3 SMARCA4 SMARCAD1 SMARCB1 SMN1 SMURF1 SNRPB SNW1 SNX9 SP1 SQSTM1 SRC SRCAP SREBF1 SRPK1 STAT1 STAT3 STAT5B STIP1 STK4 STRAP SUMO1 SUMO2 SUPT16H SUPT5H SYNCRIP SYNGAP1 TADA3 TAF12 TAF1B TAF5 TAF7 TAL1 TARBP2 TARDBP TBP TCEA1 TCERG1 TCP1 TDG TERF1 TERF2 TERF2IP TFG THRA THRB TK1 TMPRSS3 TNK2 TOP3B TP53 TP53BP1 TP73 TRAF2 TRAF6 TRAP1 TRIM24 TRIM27 TRIM28 TRIM32 TRIM33 TRIP12 TUBA1C TUBB TUBB4B TUFM TUT1 UBC UBE2A UBE2L3 UBE2S UBL4A UBQLN4 UBR5 UCHL5 ULK1 UPF2 USH1C USP10 USP20 USP53 VAV2 VCAM1 VCP VDR VHL VIM WAS WDR33 WDR5 WWOX WWP2 YBX1 YES1 YWHAQ ZBED8 ZBTB16 ZC3H13 ZNF408 ZNF773 ZSCAN1

Column: 41598_2019_39828_MOESM2_ESM.xlsx-signature_Network-Unnamed_1
Caption: predominant role of Neurotrophin and Notch signalling, apoptosis, autophagy and inflammatory pathways (Supplementary Table **1**)  Supplementary Table 1
Genes (596): ABLIM3 ACAD11 ACSL3 ACTA2 ACTC1 ADH6 AFAP1 AFMID AGO4 AKT1 ALDH3A2 AMBRA1 AMOTL2 ANAPC1 ANAPC10 ANAPC11 ANAPC13 ANAPC16 ANAPC2 ANAPC4 ANAPC5 ANAPC7 ANKRD28 ANKRD44 ANKRD52 ANP32A ANXA1 ANXA11 ANXA7 APP AR ARHGEF2 ARIH2 ARL15 ARMCX2 ARRB2 ASF1A ATF7IP ATG10 ATG12 ATG3 ATG4B ATN1 ATP5F1C ATP5ME ATP6V1B1 ATP6V1B2 AURKA BAG3 BAZ1B BAZ2A BCL11A BEX3 BID BLOC1S1 BNIPL BRCA1 BRD2 BRD4 BTRC BUB1B C2CD5 C8orf33 CA12 CACNA1A CACNB1 CALCOCO1 CAMK1 CAMKK2 CAND1 CAPN1 CBX3 CBX5 CBX7 CCDC68 CCNH CD2AP CD2BP2 CD74 CD81 CDC16 CDC20 CDC23 CDC26 CDC27 CDH1 CDH2 CDK1 CDK2 CDK4 CDK5 CDK7 CDK9 CDKN1A CENPA CENPU CEP126 CERT1 CFTR CHD3 CHDH CKS1B CLNS1A CNOT1 CNOT10 COL17A1 COPS2 COPS5 COPS6 CPLX1 CRB2 CREBBP CSK CSNK1A1 CSNK1E CSNK1G2 CSNK2A2 CSNK2B CSTPP1 CTBP2 CTDP1 CUL1 CUL2 CUL3 CUL4B CUL5 DARS1 DAXX DBNDD2 DCLRE1C DDX56 DECR1 DEK DNAJA1 DNAJA2 DNAJC9 DNMT3B DOK4 DPF1 DPH3 DSTN DTX3L DYRK1A EEF1AKMT3 EEF1G EEF2K EGFR EID1 EIF1B EIF2AK2 EIF3C EIF4A1 EIF4A2 EIF4A3 ELAVL1 ELP1 ELP3 EP300 EPAS1 EPRS1 ERBB2 ERCC2 ERCC3 ERCC6 ERCC8 ERG ESPL1 ESR1 ESR2 ESRRA EVPL EXT2 EZR FARP2 FBXO6 FBXW11 FGFR3 FIBP FKBP14 FLT1 FN1 FZR1 GABARAP GABARAPL1 GABARAPL2 GAPDH GATAD2A GATAD2B GDI1 GDI2 GIT1 GORASP1 GORASP2 GRK2 GRK5 GSK3B GSTO1 GSTT1 GTF2H1 GTF2H2 GTF2H2C_2 GTF2H3 GTF2H4 GTF2H5 GTF3C4 H2AC20 H2AX H2AZ1 H2BC21 H3-3A H3C1 H3C6 H4C1 H4C12 H4C2 HACL2 HADHA HADHB HAT1 HDAC1 HDAC11 HDAC3 HDAC6 HDAC8 HDGF HECA HIRA HJURP HNRNPA1 HNRNPM HSD17B11 HSP90AA1 HSPA4 HSPA5 HSPA8 IARS1 ICAM1 IFIT2 IFT54 IGBP1 IGSF8 IKBKG IL7R ILF2 ILF3 ILK INPPL1 IPO13 ITGA4 ITSN1 KARS1 KAT2A KAT2B KAT5 KAT6A KAT7 KAT8 KAZN KDM1A KDM4A KDR KLHL2 KMT2A KMT5A KMT5B KMT5C KNOP1 KNTC1 KRT33B KRT4 KRT8 L3MBTL2 LATS1 LMNA LUC7L2 MAGEA11 MAGOH MAN2A2 MAP1LC3A MAP1LC3B MAPK1 MAPK14 MAPK3 MAPK6 MCM2 MCM3 MCM4 MCM5 MCM6 MCM7 MDK MED14 MED24 METTL22 METTL23 MGMT MIF MMS19 MNAT1 MOB1A MOB1B MRPL23 MRPS21 MSL2 MSL3 MTA1 MYC MYH10 NACA2 NARF NASP NCOR1 NCOR2 NDUFA8 NEDD4 NEDD4L NEDD8 NFKB1 NME1 NOP56 NOS2 NOTCH1 NPM1 NR1H4 NSF NUCLEOLIN NUDC NUDCD2 NUDT3 NUP98 OXSR1 PA2G4 PABPC1 PAFAH1B2 PAK1 PAN2 PARP10 PBK PBRM1 PDCD2 PDCD6IP PDGFC PDZK1 PELP1 PER1 PEX14 PFDN2 PFDN5 PFDN6 PGF PHETA1 PHF20 PHF8 PHKG2 PINX1 PLCG1 PLEKHJ1 PNPLA6 PPBP PPHLN1 PPL PPP1R14A PPP6C PPP6R1 PPP6R2 PPP6R3 PPT2 PRKAA1 PRKACA PRKACB PRKCD PRKDC PRKN PRMT1 PRMT5 PRMT7 PRMT8 PSMC3 PSMC6 PSMD9 PTTG1 PTTG1IP PWP2 RAB24 RABL2A RACK1 RAD21 RAD23A RAD23B RAP1GAP RB1 RBBP4 RBBP7 RBM48 RBSN RCC1 RDH11 RELA RET REXO1 REXO4 RGS16 RGS2 RIOK2 RLIM RPL10 RPL10A RPL10L RPL11 RPL12 RPL13 RPL14 RPL15 RPL17 RPL18 RPL18A RPL19 RPL21 RPL22 RPL23 RPL23A RPL24 RPL27 RPL27A RPL29 RPL3 RPL30 RPL31 RPL32 RPL35 RPL36 RPL37A RPL38 RPL4 RPL5 RPL6 RPL7 RPL7A RPL8 RPL9 RPLP0 RPLP1 RPLP2 RPS10 RPS11 RPS12 RPS13 RPS14 RPS15 RPS15A RPS16 RPS17 RPS19 RPS2 RPS20 RPS21 RPS23 RPS24 RPS25 RPS26 RPS27L RPS28 RPS29 RPS3 RPS3A RPS4X RPS5 RPS6 RPS6KA1 RPS7 RPS8 RPS9 RPSA RRP9 RUNDC3B SAP25 SETD7 SETDB1 SFMBT1 SGPL1 SGSM2 SH3GL2 SH3KBP1 SHC1 SHC2 SIRT7 SKIL SKP2 SLC25A5 SMAD2 SMAD3 SMARCA2 SMARCA4 SMARCA5 SMARCAD1 SMARCB1 SMARCC1 SMARCD1 SMARCE1 SMN1 SOX2 SP1 SPINT1 SPRTN SQSTM1 SRA1 SRPK1 SRPRA SRPRB SSRP1 ST14 ST3GAL3 STK24 STK25 STK26 STK3 STK4 STUB1 STYXL1 SULT1A3 SUMO1 SUMO2 SUMO3 SUV39H1 SYNE2 SYNE3 TADA2A TAF1 TAF1A TAF1B TARDBP TBC1D9B TBK1 TBL1X TCEA1 TERF1 TERF2 TERF2IP THAP7 THUMPD2 TK1 TMED3 TNIP2 TNNI3K TOM1L1 TP53 TP53BP1 TP53RK TPM1 TPRKB TRIM24 TRMT1 TTF2 TUBA1B TUBA1C TUBB2B TUFM TWF1 TXN2 TXNDC5 UBA5 UBA52 UBC UBD UBE2G2 UBE2I UBE2V2 UBE4A UBL4A UCHL5 ULK1 UMPS UPF2 USP10 USP36 USP49 USP7 VBP1 VCAM1 VCP VEGFA VEGFB VHL VIM VRK1 WDCP WDR13 WDR36 XRCC6 YWHAB YWHAE YWHAQ YWHAZ YY1 ZNF408 ZNF598
